Paper: PMC6051662
Source: Rummagene, which extracts columns of genes from supplementary tables. Genes are given as human symbols even where the study used another organism, and not in the table's order.

Column: pone.0200717.s001.xlsx-S1_File-S1_Table_The_113_down-_and_199_up-regulated_cervical_cancer_differentially_expressed_core_genes
Caption: and up-regulation of 199 genes in all five transcriptome datasets analyzed in this study (**S1 Table**)  The differentially expressed core genes in cervical cancer.(XLSX)  Click here for additional data file
Genes (312): GINS1, HOPX, PARP12, DEPDC1, TROAP, NEK2, CRCT1, ICAM1, EREG, NPC1, CFD, MYO10, TMPRSS11E, CRYAB, HMMR, SPINK5, RAD51, GYS2, UMPS, TIPIN, RACGAP1, HPGD, ACP3, UBL3, TMEM106C, SCNN1B, TTI1, FBXO5, RAD21, RFC5, PPP1R3C, MCM6, GTSE1, TJP1, HIGD1A, VAT1, FANCI, KIF15, SPRR3, CXCL8, MCM4, HLTF, DSG2, AKR1B1, ABCA8, MCM10, RIBC2, KRT17, HOXC10, ALOX12, C1QB, SYCP2, CDC25B, GULP1, SPRY1, DEGS1, CEP55, NDC80, TRIP13, ZNF273, GSK3B, E2F3, UCP2, SLC16A7, PLAU, PRC1, NCAPG2, KIF20A, FEN1, POLQ, PRIM1, EZH2, KLK6, AR, ZNF91, APOD, NETO2, FOXM1, KIF4A, STIL, PEG3, BLM, CWH43, CDK1, GMPS, POLR2H, DEK, MELK, CDC20, MCM5, YEATS2, CYP3A5, RFC3, KIF2C, KLF4, KIF11, CCNB1, ENDOD1, CDC7, POLE2, MMP9, KLK10, HMGCS1, CCNE1, TMPO, PPL, PLOD2, E2F8, CENPA, SERPINB1, PRSS2, AURKA, CLIC3, APOBEC3B, CCNA2, KLK13, SPRR1B, EFNA5, IL18, LMNB1, NSD2, RAD51AP1, NASP, KRT13, SNRPG, KIAA0232, CKS2, APOC1, RAE1, ORC6, SLC24A3, SMS, NEMP1, ZWINT, COX17, MEST, TK1, LPAR6, FGFR2, TOP2A, MAD2L1, ESR1, PCNA, MTHFD1, SCEL, RMI1, EPB41L4A, ELF4, NUP210, CHAF1A, CYP2C18, FCER1A, CLCN3, HELLS, IQCB1, DTL, SLPI, NAA50, LRRFIP2, SLC6A8, ADAM8, ARL6IP1, BUB1B, ANKLE2, RBM15, SULT2B1, UPK1A, TM7SF2, PRSS3, PIK3R1, CIRBP, CDC6, KNTC1, GSTA4, MCM7, SPP1, PTTG1, NUP85, RRM2, USP1, TTK, SLC5A1, FRMD4B, TAP1, RPL15, PDGFD, MCM3, PLXNA1, RFC4, KIF18B, BBOX1, VEGFA, MSH6, SCO2, PSMB2, MICB, STMN1, DONSON, PCLAF, C3orf52, WDHD1, MAPK10, CKS1B, BRCA1, NUP107, SASH1, ITGB3BP, FANCG, CDKN2C, KPNA2, HMCES, ATP13A3, MKI67, KPNA1, GPX3, DEFB1, KLK11, ANXA1, ENTREP1, ACOX2, TYMS, MAOB, ZWILCH, SMC1A, ACTL6A, H3C10, SPAG5, CRISP3, TOPBP1, CCNE2, MLF1, CSTB, ACTN1, TGFBR3, PSMD2, KANK1, DNAJC9, NDN, ASPM, ATAD2, ECT2, DIAPH2, FAM107A, PAMR1, SLURP1, RSRC1, ATP10D, MMP12, IL1R2, CDKN2A, EMP1, PARP1, SPRR1A, NDRG2, KRT1, HMGN2, MAL, BIRC5, PDCD4, GREB1, LAMC2, DNMT1, IGFBP5, CENPN, OIP5, HOXC6, PSMC3IP, FMO2, LHX2, RFX5, KLK7, CENPF, RPL39L, STAT1, KIF23, SOSTDC1, TST, MOCOS, THSD4, CDKN3, CHEK1, TRPS1, SMC4, IVL, GMNN, EDN3, NUSAP1, PRKCI, GINS2, DSG1, ENO2, ADAR, NUAK2, UBE2C, SNRNP25, CKAP2, CRNN, DHFR, CCNB2, FANCA, NCAPG, KRT4, RPN1, MCM2, ID4, WNK1, KAT2B, ENDOU, KRT6B, PLA2G7, DLGAP5, TIMELESS
